Gene lists read by software from the paper's tables and supplementary files (Rummagene). Names were converted to human gene symbols, whatever the organism studied; row order is not kept.

Genes (317): ABL2, ACACA, ADD2, ADGRB3, AEBP2, AGBL4, AGMO, AGPS, AK5, AMBRA1, ANKRD17, ANKRD46, ANKS1B, ANO3, AP2M1, ARHGAP32, ARHGEF10L, ARHGEF26, ARHGEF3, ASCC2, ATP2A3, ATRNL1, ATXN7L1, AUTS2, BAG3, BANK1, BHLHE23, BRD10, C13orf42, C17orf107, C8orf44-SGK3, CACNA1C, CACNA1D, CACNA1H, CACNA2D1, CADM1, CASP8AP2, CC2D2B, CCDC102B, CCT2, CD163, CDC42, CDH13, CDH8, CDK2AP1, CDON, CEACAM18, CELF2, CELSR2, CFAP77, CHCHD3, CLN6, CMKLR2, CNTN5, CNTNAP2, COL19A1, COL4A2, COL6A3, CORO2B, CPA6, CRADD, CSF1R, CSGALNACT1, CSRNP3, CTNNA3, CTNND2, CUX1, CWC27, CYP2B6, CYP2E1, CYP4F11, DDIAS, DDX55, DGLUCY, DIAPH3, DIPK1A, DLGAP4, DMC1, DNAH6, DNAJC13, DNAJC15, DST, DTD1, DYNC1LI2, ECHDC1, ECHDC3, EFNA5, ELMOD3, ENPEP, ENPP2, EPB41L4A, EPC2, ERC2, FAM193A, FAM220A, FAM91A1, FERRY3, FGD6, FGF12, FNDC1, FSD1L, GABRB1, GALE, GAS7, GGACT, GLRX3, GREB1L, GREM1, GRHL2, GRM1, GRM7, HAPLN1, HDAC3, HELLS, HLA-DRB5, HPSE2, HSD17B3, IFT88, IGFBP2, ILF2, IMMP2L, ITGAE, JAKMIP3, KANSL1, KANSL1L, KAZN, KCNIP4, KCNJ4, KCNN2, KHDRBS2, KIAA0232, KIAA1328, KIAA1549L, KIR2DS4, KLHDC2, KRTAP4-5, LAIR2, LAMA2, LAMP1, LIN54, LMBRD2, LMOD2, LMX1B, LPP, LRBA, LRFN5, LRP1B, LRRC7, LRRTM4, LSG1, LTO1, LUZP2, LYPD5, LYPD6, MACROD2, MAGI1, MCTP1, MECR, MEGF9, MELK, MEMO1, MGAT5, MLYCD, MROH5, MRPL42, MS4A15, N4BP1, NALCN, NBPF14, NECAP2, NEDD4L, NEGR1, NFATC1, NFS1, NKAIN2, NKAIN3, NOL4, NOXRED1, NR1D2, NREP, NRXN1, NRXN3, NUCLEOLIN, NUP214, OPCML, OXR1, PAFAH1B2, PALM2AKAP2, PANK1, PARD3B, PARP10, PARP14, PBX3, PCGF3, PCLO, PCSK9, PDZRN3, PELI1, PHACTR1, PHF21A, PIEZO2, PLBD1, PLEKHA7, PLEKHG6, PLPPR1, PNPLA6, POFUT3, POU2F1, PPM1E, PRKD1, PRKN, PTCHD4, PTGIS, PTN, PTPN11, PTPRK, RANBP17, RASEF, RASSF4, RAVER2, RBFOX1, RBMS3, RELB, RFX2, RGS3, RIN2, RNF175, ROBO1, ROBO2, RPS6KA2, RPTOR, RXFP1, SCAF4, SCARA3, SCN7A, SDCBP, SERGEF, SH2D4B, SH3RF3, SHC2, SHOC2, SIPA1L1, SLC10A7, SLC16A7, SLC1A7, SLC22A9, SLC25A13, SLC30A8, SLC35D1, SLC35E2B, SLC35F4, SLC39A11, SLC43A3, SLIT3, SMG1, SNTG1, SOCS7, SP100, SPARCL1, SPATA33, SPIN1, SPOCK3, SRBD1, SREK1IP1, ST8SIA5, STK25, STK3, STXBP4, STXBP5L, SULF1, SYK, SYN3, TAB2, TAFA2, TBCA, TCERG1L, TENT4A, TFEC, TIMD4, TMCO4, TMEFF1, TMEM128, TMEM182, TOX3, TRPC3, TRPM1, TRPM3, TSNAX, TTC17, TTF1, UBA2, ULK4, UNC5B, USP40, USP49, VAC14, VANGL2, VPS35L, VPS53, VTI1A, WASHC5, WBP1L, WDR43, WDR62, XKR4, XPO4, XPO5, ZBTB20, ZDHHC17, ZDHHC19, ZFAND3, ZNF347, ZNF521, ZNF780A, ZNF853, ZPLD1, ZSCAN30
Column: 13073_2023_1183_MOESM2_ESM.xlsx-Table_S5-Gene_name
Caption: removed from further analyses as described in more detail in the “Methods.” In total, 67**2**  Additional file 2: Table S5. All small DNMs detected by LRS

Genes (399): ABL2, ACACA, ADAM12, ADD2, ADGRB3, ADGRV1, ADRM1, AEBP2, AGAP1, AGBL4, AGMO, AGPS, AK5, AK9, ANK3, ANKRD17, ANKRD46, ANKS1B, ANO3, AP2M1, APCDD1, ARHGAP32, ARHGAP42, ARHGEF10L, ARHGEF18, ARHGEF26, ARHGEF3, ASCC2, ATRNL1, ATXN7L1, AUTS2, BANK1, BHLHE23, BOC, BRD10, BSPRY, BTLA, C13orf42, C17orf107, C8orf44-SGK3, CACNA1C, CACNA1D, CACNA1H, CACNA2D1, CALCOCO1, CALCRL, CALN1, CARMIL1, CASC3, CASP8AP2, CC2D2B, CCDC102B, CCDC39, CCT2, CD163, CDH13, CDH15, CDH20, CDK2AP1, CDON, CEACAM18, CELF2, CELSR2, CFAP299, CFAP77, CHCHD3, CIP2A, CLN6, CMKLR2, CNTN5, CNTNAP2, COL19A1, COL6A3, CORO2B, CPA6, CRADD, CSF1R, CSGALNACT1, CSMD3, CSPP1, CSRNP3, CTNNA3, CTNND2, CUX1, CWC27, CYP2B6, CYP2E1, DAPK2, DCC, DCDC2B, DDIAS, DDX55, DENND4A, DGLUCY, DIAPH3, DIP2B, DIPK1A, DLG2, DLGAP2, DLGAP4, DMC1, DNAH1, DNAH6, DNAH8, DNAJC13, DNAJC15, DOC2B, DOCK6, DPP9, DPYD, DST, DYNC1LI2, ECHDC1, ECHDC3, EFHB, EFHC1, EFNA5, ELMOD3, ENPEP, ENPP2, EPB41L4A, EPC2, ERC2, ERICH1, FAF1, FAM167A, FAM193A, FAM220A, FAM91A1, FAT3, FERRY3, FGD6, FGF12, FIGNL2, FNDC1, FPGT-TNNI3K, FSD1L, GABPA, GABRB1, GABRB3, GALE, GAS7, GGACT, GLRX3, GNG13, GRB7, GREB1L, GREM1, GRM1, GRM7, HAPLN1, HDAC3, HDX, HELLS, HPSE2, HSD17B3, HSD17B4, IFT140, IFT54, IFT88, IGSF21, IL6R, ILDR2, ILF2, IMMP2L, INTS9, ITGAE, JAKMIP3, KANSL1L, KAZN, KCNIP4, KCNJ4, KCNT1, KCTD8, KHDRBS2, KIAA0232, KIAA1328, KIAA1549L, KLHDC2, KRTAP4-5, LAIR2, LAMA2, LAMP1, LEKR1, LHFPL4, LINGO2, LIPI, LMBRD2, LMX1B, LPP, LRBA, LRFN5, LRP1B, LRRC7, LRRTM4, LSG1, LTO1, LURAP1, LUZP2, LYPD5, LYPD6, MACROD2, MAGI1, MAGI2, MBOAT1, MCCC1, MCTP1, MDFIC, MECR, MED16, MEGF9, MEI4, MELK, MEMO1, MEP1A, MLYCD, MPST, MROH5, MRPL1, MS4A15, N4BP1, NALCN, NBPF1, NDST4, NECAP2, NEDD4L, NEDD9, NELFA, NFATC1, NFS1, NKAIN2, NKAIN3, NLRP7, NOL4, NOVA1, NR1D2, NREP, NRXN1, NRXN3, NTMT2, NUP214, OPCML, ORC4, OXR1, PAFAH1B2, PALM2AKAP2, PANK1, PARD3B, PARP10, PARP14, PBX3, PCLO, PCSK6, PCSK9, PDE10A, PDZRN3, PELI1, PHACTR1, PHACTR3, PHF21A, PIEZO2, PIGO, PIP4K2A, PLBD1, PLEKHA7, PLEKHG6, PLPPR1, PNPLA6, POFUT3, POU2F1, PPM1E, PRKD1, PRKN, PRRT1B, PTCHD4, PTGIS, PTN, PTPN11, PTPN22, PTPRD, PTPRK, PTPRT, PYROXD1, RANBP17, RASEF, RASSF4, RAVER2, RBFOX1, RBL1, RDX, RELB, RERE, RET, RFX2, RGS3, RIN2, RNF175, ROBO1, ROR1, RPTOR, RUFY2, RXFP1, SCAF4, SCARA3, SCN7A, SDCBP, SERGEF, SH2D4B, SH3RF3, SHOC2, SIPA1L1, SLC10A7, SLC16A7, SLC1A7, SLC22A9, SLC25A13, SLC30A8, SLC35E2B, SLC35F4, SLC39A11, SLC43A3, SLC6A11, SLIT3, SNRK, SNTG1, SOCS6, SOCS7, SP100, SPARCL1, SPATA33, SPDYE3, SPIN1, SPOCK3, SPON2, SPR, SRBD1, SREBF1, ST8SIA5, STAT4, STK25, STK3, STXBP4, STXBP5L, SULF1, SYK, SYN3, TAB2, TAF11L11, TAFA2, TBC1D2, TBC1D5, TBCA, TCF4, TENT4A, TIMD4, TMCO4, TMEFF1, TMEM116, TMEM182, TRPM1, TRPM3, TSNAX, TTC17, TTF1, UBA2, UGT3A1, ULK4, UNC5B, USP49, UTS2B, VAC14, VANGL2, VPS35L, VPS53, VSTM2L, VTI1A, VWA8, WASHC5, WBP1L, WDPCP, WDR43, WDR62, WWOX, XKR4, XPO4, XPO5, ZBTB20, ZDHHC17, ZDHHC19, ZFAND3, ZNF347, ZNF469, ZNF516, ZNF521, ZNF780A, ZNF853, ZPLD1, ZSCAN30, ZSWIM1
Column: 13073_2023_1183_MOESM4_ESM.xlsx-Table_S8-Gene_name
Caption: In total, 672 small DNMs were identified using strict filtering criteria, with on average 8**4**  Additional file 4: Table S8. All small DNMs detected by SRS

Genes (13): CELSR2, DDX55, DLGAP4, DYNC1LI2, LHFPL4, LMBRD2, LRP1B, NALCN, PCLO, PLEKHG6, PNPLA6, SLC30A8, ZSWIM1
Column: 13073_2023_1183_MOESM3_ESM.xlsx-Table_S7-Gene_name
Caption: 672 small DNMs were identified using strict filtering criteria, with on average 84 (range 7**3**)  Additional file 3: Table S7. Coding small de novo mutations detected by LRS and SRS

Genes (8): BCL2L11, DNAJC6, GTPBP4, MPPED1, NXPE3, SPG7, TAOK3, TPO
Column: 13073_2023_1183_MOESM7_ESM.xlsx-Table_S17-Gene
Caption: with LRS and one de novo candidate SV with SRS (Fig. 1D; Additional file **7**)  Additional file 7: Table S17. Overview of SVs in LRS and SRS

Paper: PMC10169305
